Paper: PMC11964581
Gene lists read by software from the paper's tables and supplementary files (Rummagene). Names were converted to human gene symbols, whatever the organism studied; row order is not kept.

Column: HIS-86-862-s001.docx-0-Antibody
Genes (6): GATA3, MLH1, MSH2, MSH6, PMS2, TTF1
